Paper: PMC8097099
Gene lists read by software from the paper's tables and supplementary files (Rummagene). Names were converted to human gene symbols, whatever the organism studied; row order is not kept.

Column: fonc-11-659661.nxml--SUMO_substrates
Caption: may inhibit the development of tumor metastasis in breast cancer with high Myc expression (**Table 1**)  Effects of SUMOylation of protein substrates in breast cancerα-cateninβ-cateninAMPKFOXM1BFOXP3NEMOPES1PIAS1PMLSAE1/2Smurf2STAT5TGFβRITFAP2ATP53
Genes (8): TFAP2A, IKBKG, PES1, FOXP3, PIAS1, FOXM1, PML, TP53
